Source: Rummagene, which extracts columns of genes from supplementary tables. Genes are given as human symbols even where the study used another organism, and not in the table's order.

Genes (9): BRCA1, BRCA2, CASP8, CD274, ERBB2, FTO, PDCD1, TOX3, VEGFA
Column: 432_2025_Article_6301.nxml-Table_5-Gene

Paper: PMC12426308
